Source: Rummagene, which extracts columns of genes from supplementary tables. Genes are given as human symbols even where the study used another organism, and not in the table's order.

Genes (6): SGCB AHR ELAVL1 GSDMD AR DNAH8
Column: fphys-12-791848.nxml--Target
Caption: inflammasome, long non-coding RNAs (lncRNAs), micro RNA, circular RNA (circRNA), autophagy, and some drugs (**Table 1**)  Drugs/genes, their targets, and function in diabetic cardiomyopathy (DbCM)AMPKSGCTXNIP NLRP3/ATPaseGSDMDAHRfoxo3a ARCELAVL1AR

Paper: PMC8822267
